Paper: PMC7444651
Source: Rummagene, which extracts columns of genes from supplementary tables. Genes are given as human symbols even where the study used another organism, and not in the table's order.

Column: v1.xml-Table_2-Gene
Genes (7): ARC, BDNF, FOS, GDNF, NPAS4, NR4A1, NR4A2
